Paper: PMC13536766
Source: Rummagene, which extracts columns of genes from supplementary tables. Genes are given as human symbols even where the study used another organism, and not in the table's order.

Column: v1.xml-Table_4-Target
Genes (5): CD19, CD22, ERBB2, MET, TNFRSF8
